Paper: PMC11109224
Gene lists read by software from the paper's tables and supplementary files (Rummagene). Names were converted to human gene symbols, whatever the organism studied; row order is not kept.

Column: 41467_2024_Article_48229.nxml-Table_2-Nearest_gene; 41467_2024_48229_MOESM5_ESM.xlsx-SD2_-_GWAS_Sensitivity_-_Geneti-GeneName
Genes (25): ANKRD1, BEND3, CASQ2, DCDC2C, DHX15, DMWD, FAF1, FBXO46, GIPR, GOSR2, HLA-B, HLA-C, HMGA2, HTR7, IGF1R, IRAK1BP1, MYH6, MYO18B, NPR3, OBP2B, PITX2, RSPH6A, TTN, UQCRB, ZNRD2

Column: 41467_2024_48229_MOESM6_ESM.xlsx-SD3_-_Main_LVIndexed_Lead_SNPs-GeneName
Genes (36): ANKRD1, BAG3, BEND3, BLK, CASQ2, CCDC136, DCDC2C, DHX15, DMWD, FAF1, FBLIM1, FBXO46, GIPR, GOSR2, HLA-B, HLA-C, HMGA2, HNRNPM, HSPB7, HTR7, IGF1R, IRAK1BP1, MYH6, MYH7, MYO18B, NEDD4L, NPR3, OBP2B, PITX2, PROB1, RBM20, RSPH6A, TNKS, TTN, UQCRB, ZNRD2

Column: 41467_2024_48229_MOESM14_ESM.xlsx-SD12_-_GWAS_Sensitivity_-_No_mo-GeneName
Genes (16): ANKRD1, AOPEP, BEND3, DMWD, FAAP20, HLA-B, HTR7, IGF1R, IRAK1BP1, MYO18B, NPR3, PITX2, RSPH6A, TTN, UQCRB, ZNF285

Column: 41467_2024_48229_MOESM16_ESM.xlsx-Figure_5-Gene_name
Genes (10): C1orf185, CASQ2, FAF1, GOSR2, IGF1R, MYH6, MYH7, MYO18B, PITX2, TTN
